Gene lists read by software from the paper's tables and supplementary files (Rummagene). Names were converted to human gene symbols, whatever the organism studied; row order is not kept.

Genes (193): GGPS1, GALNS, CALM1, GOLPH3, JAG1, TGFB1, GPRC5C, GREB1, QPCT, GATA3, SMARCB1, LACTB2, GPAA1, MICAL2, FHOD3, PAIP1, FN1, TBX2, ST13, SPDL1, COXFA4L2, SLC39A6, FSCN1, WWTR1, SLC38A1, LAMP1, MMP9, COL6A2, RAB25, NSA2, EGFR, MMP2, COL5A1, CAPN15, GAPVD1, DACT1, PRSS23, RPA2, LAMA5, LGALS1, CPSF1, NLRP2, SLC39A14, PLPP2, TFAM, EMP3, CDH2, EBNA1BP2, EFHD1, FBN1, CD9, CRIP2, ABAT, PCDH7, ADAMTS1, COL18A1, EPHB3, ARPC4, HOXA1, ROBO1, FEM1B, GPR161, FZD5, LOX, EZH2, SCHIP1, CRIM1, MPZL1, CHN1, AREL1, TRIP13, TOB1, G0S2, ATP1B1, SLIT2, FAT2, LAD1, RPS6KA2, LLGL2, SIPA1L3, HEBP2, CYP4F11, SPRY1, HOOK2, CDC42EP3, PLSCR4, PDE4DIP, INHBB, EOLA2, CUL4B, ANKRD28, NDUFS1, SSH3, KRT81, ARL4C, FZD7, JUNB, RRAS2, ADGRL2, BASP1, RDX, AXL, DSP, FOXD1, KRT8, THEM6, NR3C1, THY1, PPT1, SDC1, IGF2BP3, CXCL5, BDNF, SLC29A2, LSR, MBD4, SH3GLB1, TMEM158, GFUS, ABCG1, SCRIB, CPD, MBNL1, PLAUR, TIPARP, CREG1, DLG3, HSPA1A, CEP72, CLIC4, CYB561, SPINT1, OXTR, SINHCAF, ETV5, SOX3, CDH11, MTCL1, EPS8L2, PKP3, CYC1, LGALS8, AP1G2, CAND1, RPP40, CEP57, FOXA1, SCD, VIM, CNOT7, GLDC, EPPK1, CAV1, SDF2, HIF1A, TACC1, RARA, RANBP2, NFE2L1, DZIP3, TRPS1, PPWD1, PDLIM7, MANSC1, NAP1L1, PIK3R1, EIF1AX, SNCA, ZHX2, DPYSL2, MGRN1, CEMIP, NASP, RET, AQP3, PRDX2, TGFBI, PABPC3, GLA, ZNF423, PTTG1IP, SHC1, CAVIN1, WSB1, AUTS2, FBXL6, SPOCK1, CD59, RAB21, ZBTB35, COL4A1, NOTCH1, RABGAP1
Column: 13040_2018_174_MOESM1_ESM.xlsx-4_15_18_supplementary_table-gene
Caption: We have prepared for the Additional file **1**  Detailed information for the 195 significant genes. (XLSX 16 kb)

Genes (7): EGFR, ELAVL1, MMP2, FOXA1, JUN, MAX, FN1
Column: 13040_2018_Article_174.nxml--Unnamed_0
Caption: < 0.05. If it fits into neither group, it is labeled as N/A. Table **6**  T-test results at the methylation microarray probe level for each geneMAXEGFRJUNFN1FOXA1MMP2ELAVL1

Paper: PMC6019806
